Source: Rummagene, which extracts columns of genes from supplementary tables. Genes are given as human symbols even where the study used another organism, and not in the table's order.

Genes (646): ABCA1, ACHE, ACSF2, ADA, ADAM8, ADAMDEC1, ADAMTSL4, ADCY7, ADORA1, AIF1, AIM2, ALDH1A2, ALOX15B, ALOX5, ALOX5AP, ANGPTL3, ANK1, ANLN, ANXA1, AOAH, AP3S1, APBA2, APOBEC3G, APOC1, APOL2, AQP9, ARHGAP25, ARHGAP4, ARID5A, ARL4C, ARRB2, ASGR1, ATG12, AURKB, AXL, B2M, BATF, BAX, BCL11B, BCL2A1, BCL2L10, BEST1, BID, BIRC3, BIRC5, BLM, BRCA2, BST2, BTK, BTN2A2, BTN3A1, BTN3A2, BTN3A3, BUB1, BUB1B, C1QA, C1QB, C1QC, C1QL1, C1R, C1S, C2, C3, C3AR1, C4A, C4B, C5AR1, CADM1, CADM3, CADM4, CARD11, CARD16, CARD9, CASP1, CASP4, CASS4, CCL20, CCL22, CCL3, CCM2, CCNB2, CCNE1, CCR1, CCR2, CCR4, CCR5, CCR7, CCRL2, CD101, CD109, CD14, CD163, CD163L1, CD180, CD2, CD200R1, CD207, CD22, CD244, CD247, CD27, CD28, CD300A, CD300C, CD300E, CD300LB, CD300LF, CD33, CD37, CD38, CD3D, CD3E, CD3G, CD4, CD40, CD40LG, CD44, CD48, CD5, CD52, CD53, CD5L, CD6, CD68, CD69, CD7, CD70, CD72, CD74, CD79A, CD82, CD84, CD86, CD8A, CD8B, CD96, CDHR1, CDK5R1, CDKN2C, CEACAM21, CEACAM4, CEBPA, CENPK, CFB, CFD, CFP, CHEK2, CHN2, CHST11, CIITA, CKLF, CLEC12A, CLEC2B, CLEC4A, CLEC4E, CLEC5A, CLEC7A, CORO1A, CORO1C, CORO7, CP, CPLX1, CPVL, CRIP1, CRTAM, CSF1, CSF1R, CSF2RA, CSF2RB, CSF3R, CST7, CSTA, CTLA4, CTSE, CTSH, CTSS, CTSW, CTSZ, CX3CR1, CXCL1, CXCL10, CXCL11, CXCL12, CXCL13, CXCL5, CXCL6, CXCL9, CXCR3, CXCR4, CXCR6, CYBA, CYBB, CYSLTR2, CYTIP, DCXR, DDB2, DDX41, DEF6, DEFB1, DEGS1, DGKA, DGKZ, DNAJB13, DOCK10, DOCK2, DOCK8, DOK1, DOK2, DUSP10, DUSP4, E2F1, E2F2, EAF2, EBI3, EGFR, EHBP1L1, EMB, EMILIN2, ENO2, ENPP1, EOMES, EPCAM, ERAP2, EVI2A, EVI2B, EXO1, EYA2, FABP5, FANCA, FANCI, FAS, FASLG, FBLN7, FCER1G, FCGR1A, FCGR2A, FCGR2B, FCGR3A, FCGR3B, FCHO1, FCN1, FCRL3, FCRL6, FERMT1, FERMT3, FGD2, FGR, FKBP11, FOXP3, FPR1, FPR3, FSTL3, FXYD5, GAPT, GATA3, GBGT1, GBP1, GBP2, GBP4, GBP5, GCH1, GDF15, GNA15, GPNMB, GPR171, GPR18, GPR183, GPR35, GPR65, GPR84, GPSM3, GSDMA, GZMA, GZMB, GZMH, GZMK, GZMM, HAMP, HAPLN1, HAPLN3, HAVCR2, HCK, HCST, HK2, HK3, HMMR, HMOX1, HSD11B2, HSPA6, HTATIP2, HVCN1, IBSP, ICAM1, ICAM3, ICOS, IDO1, IFI16, IFI27, IFI44, IFNAR2, IFNG, IFNGR2, IGLL5, IGSF6, IKBIP, IKZF1, IKZF3, IL10, IL10RA, IL10RB, IL12RB1, IL12RB2, IL15, IL15RA, IL16, IL18BP, IL18R1, IL20RB, IL21R, IL24, IL2RA, IL2RB, IL2RG, IL32, IL34, IL4I1, IL7, IL7R, INPP5D, IRAG2, IRF1, IRF4, IRF7, IRF8, ISG15, ISG20, ITGA4, ITGAD, ITGAL, ITGAM, ITGAX, ITGB2, ITGB6, ITK, JAK3, JAKMIP1, KIF21B, KLHL6, KLRB1, KLRD1, LAG3, LAIR1, LAIR2, LAMC2, LAMP3, LAT2, LAX1, LBP, LCK, LCP1, LCP2, LGALS12, LGALS3, LGALS9, LILRA1, LILRA2, LILRA4, LILRA5, LILRA6, LILRB1, LILRB2, LILRB3, LILRB4, LILRB5, LIPA, LMNB1, LPXN, LRG1, LSP1, LST1, LTA, LTB, LY6E, LY86, LY96, LYL1, LYZ, MAP3K14, MAP4K1, MARCO, MCM5, MCTP2, MDK, MEFV, MICB, MKI67, MNDA, MPEG1, MS4A4A, MS4A6A, MS4A7, MSR1, MUC13, MUC3A, MYBL1, MYEOV, MYO1G, MZB1, NCF1, NCF2, NCF4, NCKAP1L, NCR3, NCS1, NELL2, NFAM1, NFATC2, NFE2L3, NFKB2, NFKBIE, NINJ2, NKG7, NLRC3, NLRC4, NLRC5, NLRP3, NNMT, NOD2, NR1H3, NTM, NUSAP1, OAS1, OASL, OSCAR, OSM, OSMR, P2RX7, P2RY10, P2RY12, P2RY13, P2RY2, PARVG, PDCD1, PDCD1LG2, PDE7A, PDXK, PIK3CG, PILRA, PIM2, PIWIL4, PLA2G1B, PLA2G2D, PLA2G4C, PLA2G7, PLAAT4, PLAC8, PLAU, PLAUR, PLCB2, PLEK, PLEKHF1, PLOD1, PLOD3, PLXNC1, PML, POU2AF1, POU2F2, PRAM1, PRAME, PRC1, PRDX4, PRF1, PRKAR2B, PRKCQ, PROM1, PROS1, PRR11, PSMB10, PSMB8, PSMB9, PSTPIP1, PSTPIP2, PTAFR, PTGDR, PTHLH, PTPN22, PTPN7, PTPRC, PTPRO, PYCARD, RAB37, RAC2, RAP2B, RASGEF1A, RASGRP4, RASSF4, RCSD1, RELB, RELT, RGS1, RGS10, RHBDF2, RHOG, RHOH, RIN3, RNASE2, RNASE6, RNASET2, RNF149, ROPN1L, RRAD, RUNX1, RUNX3, S100A12, S100A8, S100A9, S100P, S1PR4, SAMD3, SAMHD1, SAP30, SBNO2, SCNN1A, SCPEP1, SDC3, SELPLG, SEMA4A, SERPINA1, SERPINA5, SERPINB9, SERPINE2, SGK2, SH2B2, SH2D1A, SH2D2A, SIGLEC1, SIGLEC10, SIGLEC14, SIGLEC7, SIGLEC8, SIGLEC9, SIPA1, SIRPA, SIRPB1, SIRPG, SIT1, SLA, SLA2, SLAMF1, SLAMF6, SLAMF7, SLAMF8, SLC11A1, SLC15A3, SLC15A4, SLC17A9, SLC1A3, SLC7A7, SLFN12L, SLFN13, SNX10, SOD2, SPHK1, SPI1, SPN, SPON2, SSPN, STAB1, STAT4, STX4, SYTL1, SYTL3, TACC3, TAGAP, TAP1, TAP2, TAPBP, TBC1D10C, TBX21, TBXAS1, TCF7, TCIRG1, TGFBI, TGM2, THEMIS, THEMIS2, TIGIT, TIMD4, TIPE2, TLR10, TLR2, TLR5, TLR6, TLR7, TLR8, TM6SF1, TMC8, TMIGD2, TNFAIP3, TNFAIP8, TNFRSF11B, TNFRSF17, TNFRSF18, TNFRSF1B, TNFRSF9, TNFSF13B, TNFSF14, TNFSF8, TNFSF9, TNNI2, TOP2A, TOX, TPI1, TPX2, TRADD, TRAF2, TRAF3IP3, TRAT1, TREM1, TREM2, TREML1, TRIM14, TRIM22, TROAP, TRPM2, TYMP, TYROBP, UBASH3A, UBD, UBE2L6, UNC13D, VAV1, VCAN, VNN2, VSIG1, VSIG4, WAS, WIPF1, WNT10A, WNT5A, XCL1, XCL2, XCR1, XRCC2, ZAP70, ZBP1
Column: Table_1.xlsx-Supplement_Table4-Supplement_Table_4_The_brown_module_genes_obtained_by_WGCNA_analysis
Caption: 0.05, and obtained a total of 5640 DEGs (3726 upregulated and 1914 downregulated) ( **Supplement Table 1**)  Click here for additional data file

Genes (83): ACHE, ADA, ADAM8, AIM2, ANGPTL3, AQP9, ARHGAP4, ASGR1, AURKB, BIRC5, BUB1, C1R, C1S, CARD9, CCNB2, CCNE1, CCR4, CD207, CFB, CHEK2, CLEC2B, CORO7, CTSH, CX3CR1, CXCL1, CXCL5, CYBA, DEF6, DOCK8, EPCAM, FCHO1, FKBP11, FOXP3, GPR84, HAMP, HAPLN3, HCST, HK3, HSD11B2, IBSP, IL20RB, IL34, IRF7, JAK3, LAIR2, LBP, LILRA4, LILRB3, LIPA, MDK, MPEG1, MZB1, NCF4, NFE2L3, NOD2, OASL, OSM, P2RY13, PLAU, PLAUR, PLEKHF1, PRAME, PYCARD, RCSD1, RNASE2, RNASET2, RUNX1, SH2D2A, SLC11A1, SLC17A9, SPHK1, SPON2, TCIRG1, TGFBI, TNFRSF11B, TNFRSF18, TNFSF13B, TNFSF14, TPX2, TROAP, TRPM2, UNC13D, ZBP1
Column: Table_1.xlsx-Supplement_Table7-Supplement_Table_7_Cox_regression_and_Kaplan-Meier_analysis_of_brown_module
Caption: 0.05, and obtained a total of 5640 DEGs (3726 upregulated and 1914 downregulated) ( **Supplement Table 1**)  Click here for additional data file

Genes (134): ADORA2A, B2M, BTLA, BTNL2, CCL1, CCL11, CCL13, CCL17, CCL19, CCL2, CCL20, CCL21, CCL22, CCL24, CCL25, CCL26, CCL27, CCL28, CCL7, CCL8, CCR1, CCR10, CCR2, CCR3, CCR4, CCR5, CCR6, CCR7, CCR8, CCR9, CD160, CD244, CD27, CD274, CD276, CD28, CD40, CD40LG, CD48, CD70, CD80, CD86, CD96, CSF1R, CTLA4, CX3CL1, CX3CR1, CXCL1, CXCL10, CXCL11, CXCL12, CXCL13, CXCL14, CXCL16, CXCL17, CXCL2, CXCL3, CXCL5, CXCL6, CXCL8, CXCL9, CXCR1, CXCR2, CXCR3, CXCR4, CXCR5, CXCR6, ENTPD1, HAVCR2, HHLA2, HLA-A, HLA-B, HLA-C, HLA-DMA, HLA-DMB, HLA-DOA, HLA-DOB, HLA-DPA1, HLA-DPB1, HLA-DQA1, HLA-DQA2, HLA-DQB1, HLA-DRA, HLA-DRB1, HLA-E, HLA-F, HLA-G, ICOS, ICOSLG, IDO1, IL10, IL10RB, IL2RA, IL6, IL6R, KDR, KLRC1, KLRK1, LAG3, LGALS9, LTA, MICB, NT5E, PDCD1, PDCD1LG2, PVR, RAET1E, STING1, TAP1, TAP2, TAPBP, TGFBR1, TIGIT, TMIGD2, TNFRSF13B, TNFRSF13C, TNFRSF14, TNFRSF17, TNFRSF18, TNFRSF25, TNFRSF4, TNFRSF8, TNFRSF9, TNFSF13, TNFSF13B, TNFSF14, TNFSF15, TNFSF18, TNFSF4, TNFSF9, ULBP1, VTCN1, XCL1, XCR1
Column: Table_1.xlsx-Supplement_Table11-Supplement_Table_11_Differential_expression_analysis_of_immunomodulators_and_chemokines_between_two_molecular_clusters
Caption: 0.05, and obtained a total of 5640 DEGs (3726 upregulated and 1914 downregulated) ( **Supplement Table 1**)  Click here for additional data file

Genes (60): ACE2, ALDOB, AQP9, C1R, C1S, C1orf210, C5orf46, CA4, CXCL5, CYP4A11, EFNA5, F2, FGA, FGB, FGG, GFPT2, GPR15LG, HAO2, HMGCS2, HP, IGFBP1, IL1R2, IL20RB, KRT19, LBP, MIOX, MMP7, MYL3, NAT8, NPR3, PCK1, PLTP, PPP1R1A, PRAME, RARRES1, REN, SAA1, SAA2, SCGN, SLC13A1, SLC16A12, SLC17A1, SLC17A3, SLC22A11, SLC22A12, SLC22A6, SLC27A2, SLC5A1, SLC5A8, SLC6A18, SLC6A19, SLPI, SPINK13, SPOCK1, SST, STEAP3, TGFBI, TMEM174, TMEM72, WDR72
Column: Table_1.xlsx-Supplement_Table17-Supplement_Table_17_The_top_30_up-regulated_genes_in_each_molecular_cluster_of_TCGA_cohort
Caption: 0.05, and obtained a total of 5640 DEGs (3726 upregulated and 1914 downregulated) ( **Supplement Table 1**)  Click here for additional data file

Paper: PMC8713701
